Paper: PMC4726092 (part 7 of 13)
Gene lists read by software from the paper's tables and supplementary files (Rummagene). Names were converted to human gene symbols, whatever the organism studied; row order is not kept.

Column: srep19429-s4.xls-tchol-kegg-Unnamed_142
Caption: Supplementary dataset 3
Genes (5): DIAPH1, MYL2, ADCY4, VPS37A, ADORA2A

Column: srep19429-s4.xls-tchol-kegg-Unnamed_143
Caption: Supplementary dataset 3
Genes (5): SOS2, GUCY1A1, PPP1CC, AP2M1, ATP2B1

Column: srep19429-s4.xls-tchol-kegg-Unnamed_144
Caption: Supplementary dataset 3
Genes (5): PDE1B, CHMP1B, POLD2, APC, CCND2

Column: srep19429-s4.xls-tchol-kegg-Unnamed_145
Caption: Supplementary dataset 3
Genes (5): RAPGEF1, VPS28, PPP1CB, PHKG1, ADSS2

Column: srep19429-s4.xls-tchol-kegg-Unnamed_146
Caption: Supplementary dataset 3
Genes (5): POLR1B, PIK3CD, CALM1, TSG101, LAMB4

Column: srep19429-s4.xls-tchol-kegg-Unnamed_147
Caption: Supplementary dataset 3
Genes (5): MOS, P2RX4, POLR2L, ZFYVE9, VAV2

Column: srep19429-s4.xls-tchol-kegg-Unnamed_148
Caption: Supplementary dataset 3
Genes (5): IMPDH2, PIK3R2, CCR5, EDNRA, MYL10

Column: srep19429-s4.xls-tchol-kegg-Unnamed_149
Caption: Supplementary dataset 3
Genes (5): MET, CD38, ITGA2B, PDE6H, STAMBP

Column: srep19429-s4.xls-tchol-kegg-Unnamed_150
Caption: Supplementary dataset 3
Genes (5): SHC2, SLC25A4, NT5C, MYH14, SMAD7

Column: srep19429-s4.xls-tchol-kegg-Unnamed_151
Caption: Supplementary dataset 3
Genes (5): HLA-C, AK2, ITGB7, GNA13, CALML3

Column: srep19429-s4.xls-tchol-kegg-Unnamed_152
Caption: Supplementary dataset 3
Genes (5): PFN4, MYL2, ARFGAP2, GMPR2, P2RX1

Column: srep19429-s4.xls-tchol-kegg-Unnamed_153
Caption: Supplementary dataset 3
Genes (5): SOS2, CALM3, PAICS, LIMK2, HLA-F

Column: srep19429-s4.xls-tchol-kegg-Unnamed_154
Caption: Supplementary dataset 3
Genes (5): POLR2F, ITGA6, PPP1CB, ADCY4, IL2RA

Column: srep19429-s4.xls-tchol-kegg-Unnamed_155
Caption: Supplementary dataset 3
Genes (5): ITGAD, PPAT, CTNNB1, P2RX2, HSPA8

Column: srep19429-s4.xls-tchol-kegg-Unnamed_156
Caption: Supplementary dataset 3
Genes (5): POLR2K, CACNA1H, PIK3CD, ACAP2, ACTN4

Column: srep19429-s4.xls-tchol-kegg-Unnamed_157
Caption: Supplementary dataset 3
Genes (5): ARPC4, CBLC, COMP, ADSS1, PTGER1

Column: srep19429-s4.xls-tchol-kegg-Unnamed_158
Caption: Supplementary dataset 3
Genes (5): GUCY1B1, MYLK3, PIK3R2, HLA-E, CSK

Column: srep19429-s4.xls-tchol-kegg-Unnamed_159
Caption: Supplementary dataset 3
Genes (5): TNNC1, SMAP2, WASF2, ITGA2B, POLR3GL

Column: srep19429-s4.xls-tchol-kegg-Unnamed_160
Caption: Supplementary dataset 3
Genes (5): POLD4, COL11A1, RAB4A, PHKG2, NCKAP1

Column: srep19429-s4.xls-tchol-kegg-Unnamed_161
Caption: Supplementary dataset 3
Genes (5): DRD5, MDM2, PKLR, NCKAP1L, AKT3

Column: srep19429-s4.xls-hdl-go-Unnamed_7
Caption: Supplementary dataset 3
Genes (5): ABCA1, CETP, KCNIP1, CACNG3, APOA5

Column: srep19429-s4.xls-hdl-go-Unnamed_8
Caption: Supplementary dataset 3
Genes (7): LIPC, CACNB2, CACNG3, APOA5, APOA1, ABCA1, LPL

Column: srep19429-s4.xls-hdl-go-Unnamed_9
Caption: Supplementary dataset 3
Genes (13): APOA4, APOC3, APOA1, ADIPOQ, LPL, APOA5, LIPC, RYR3, ATP8A2, MPO, ADRA2A, CACNB2, SCARB1

Column: srep19429-s4.xls-hdl-go-Unnamed_10
Caption: Supplementary dataset 3
Genes (14): APOA4, ATP10A, APOB, ITPR1, LIPC, KCNE4, APOE, APOA1, ITGAV, APOA2, APOC3, PLA2G2A, LPL, CSF1

Column: srep19429-s4.xls-hdl-go-Unnamed_11
Caption: Supplementary dataset 3
Genes (18): ZDHHC2, APOA4, KCNMA1, CDS1, PRKCE, SERPINA5, ADIPOQ, STARD3, GRIN2B, NPC1, ATP10D, LPL, PRKACG, APOA1, ATP8A2, APOC3, ABCG1, APOA2

Column: srep19429-s4.xls-hdl-go-Unnamed_12
Caption: Supplementary dataset 3
Genes (22): SCARB1, APOA1, TRPV6, PPARG, APOB, STARD3, BCHE, PLA2G4B, VLDLR, KCNK9, EGF, APOA2, CD36, TNFSF11, AGPAT1, ATP11A, NPC1, APOA4, ADIPOQ, ALDOB, PLA2G2A, ITPR3

Column: srep19429-s4.xls-hdl-go-Unnamed_13
Caption: Supplementary dataset 3
Genes (25): HCN4, APOB, SIRT1, PPARG, ABCG1, APOC1, THBS1, SCP2D1, INSIG1, ITGB3, ALDOB, PPP1CC, APOE, ACACB, FGF7, APOA4, GPIHBP1, PCYOX1, PANX1, APOA2, STARD3, NPC1, PRKCH, ATP8B1, SCARB1

Column: srep19429-s4.xls-hdl-go-Unnamed_14
Caption: Supplementary dataset 3
Genes (29): APOC1, APOB, SESTD1, VLDLR, PPARA, SCARB1, APOL3, MPO, APOA4, LCAT, TSPO, ABCA4, DGAT2, APOE, DRD1, PPP1CC, CACNB4, MSR1, CDS1, LIPG, ADIPOQ, ATP10A, SERPINA5, ABCG1, APOA2, NPC1, GRIN3A, NFKBIA, PPP1CB

Column: srep19429-s4.xls-hdl-go-Unnamed_15
Caption: Supplementary dataset 3
Genes (37): LIPG, HHAT, CYP11A1, APOC1, LCAT, SCARB1, PCYOX1, PPARA, ITGAV, NFKBIA, NPC1, PLEKHA8, CPS1, APOE, CHKA, PRKACG, APOH, APOA2, KCNH4, PLA2G2A, PLA2G15, PDE2A, MLXIPL, SLC6A3, APOB, TSPO, ATP8B4, SOAT2, PLA2G10, GPIHBP1, ENPP2, MPO, AGTR1, PPP1CB, ABCG1, ATP10D, GPR12

Column: srep19429-s4.xls-hdl-go-Unnamed_16
Caption: Supplementary dataset 3
Genes (33): PON1, APOM, CACNA2D3, CYP11A1, ABCG1, APOA2, PRKAG2, PCTP, PLA2G2A, ABCA5, HSPG2, CSF2, VLDLR, ALDH7A1, ABCG8, ENPP2, DRD1, IHH, APOB, MGLL, ATP11A, APOC1, SCARB1, CPS1, HNF4A, ITPR2, LIPG, CHAT, PLA2G7, PITPNC1, LSR, LCAT, NR1H2

Column: srep19429-s4.xls-hdl-go-Unnamed_17
Caption: Supplementary dataset 3
Genes (33): NR1H2, ATP8B1, APOL3, SOAT1, ENPP2, KCNJ3, CACNB4, ITGAV, TRPC3, PPP1CC, PNPLA6, ATP10A, SESTD1, AGPAT4, APOB, ADIPOQ, ABCG1, LCAT, SCARB1, APOE, SOAT2, ATP10B, AGT, FITM2, MGLL, APOA2, IHH, VLDLR, APOC2, SREBF2, PNPLA3, ABCG8, ABCG5

Column: srep19429-s4.xls-hdl-go-Unnamed_18
Caption: Supplementary dataset 3
Genes (34): TSPO2, ABCA4, NR1H3, NKX2-3, PLA2G2A, HPR, CACNA2D1, APOM, ANGPTL3, ABCG5, DGAT1, PISD, TRPV5, CHKA, OSBPL5, LCAT, PPP1CB, APOC1, TSPO, SCARB1, PNPLA3, LIPG, SREBF2, DRD3, APOBR, ABCG4, APOB, ATP10D, CD36, ABCG1, PPP1CA, ABCA12, GPR12, APOA2

Column: srep19429-s4.xls-hdl-go-Unnamed_19
Caption: Supplementary dataset 3
Genes (32): PPP1CA, DGKD, APOB, STAR, APOC1, PRKACB, SOAT2, SIRT1, APOH, CHPT1, PPARG, PTCH1, ZDHHC7, DPM1, TOMM40L, STX12, LCAT, SPNS2, PITPNM3, GOT1, APOA2, GPIHBP1, CRP, RFT1, PNPLA6, ITPR3, ABCG4, APOM, CPS1, ABCG8, EHD1, CAV1

Column: srep19429-s4.xls-hdl-go-Unnamed_20
Caption: Supplementary dataset 3
Genes (26): ATP11A, SCP2, APOC1, APOB, BCHE, LSR, GIP, LIPG, PRKACB, PNPLA2, PCTP, SOAT1, KCNE2, PPARG, PITPNM1, ABCG1, AGTR1, PON1, PLA2G4C, PEMT, LRP1, ABCA5, SCARB1, JPH3, APOL3, STAR

Column: srep19429-s4.xls-hdl-go-Unnamed_21
Caption: Supplementary dataset 3
Genes (27): SCN9A, ETNK2, APOH, TSPO, GPIHBP1, APOA2, EGF, HSDL2, TRPM1, ALMS1, MGLL, APOC1, LIPE, ANGPTL4, LCAT, NR1H3, PNPLA2, APOL1, PTCH1, ATP8B1, ITGB3, HNF1A, LIPG, ALDOB, FABP3, ATP8A1, ATP10B

Column: srep19429-s4.xls-hdl-go-Unnamed_22
Caption: Supplementary dataset 3
Genes (27): FABP4, MSR1, PIGH, ABCG1, CACNA2D3, LAMTOR1, STAR, CACNG1, TSPO2, HPR, APOC1, ATP9B, ENPP6, PNPLA3, GCKR, LEP, MOGAT2, APOB, CLU, APOC2, PON1, SAA2, LIPE, SERPINA5, LIPG, ABCG8, NR5A2

Column: srep19429-s4.xls-hdl-go-Unnamed_23
Caption: Supplementary dataset 3
Genes (27): SCARB1, SCN11A, PLSCR4, CCL5, NR1H3, PPP1CA, APOE, ALMS1, MSR1, SHH, ABCG5, CACNA2D1, LIPG, ABCG1, APOC2, DMGDH, APOC4, FABP4, CHKA, APOC1, PPARG, ABHD5, NMT1, CAV1, ABCG8, ABCA4, PPARA

Column: srep19429-s4.xls-hdl-go-Unnamed_24
Caption: Supplementary dataset 3
Genes (27): PRKACB, CD36, TRPC6, SIRT1, APOB, SOAT1, ABHD5, NFKBIA, DGAT2, ABCG1, ATP8A1, CHKA, CHKB, APOD, APOC2, HDLBP, APOM, NR5A2, KCNJ1, AGTR1, APOBR, PITPNA, FABP2, APOC1, CACNG1, CYP4A11, LCAT

Column: srep19429-s4.xls-hdl-go-Unnamed_25
Caption: Supplementary dataset 3
Genes (25): SORL1, APOE, MSR1, DRD2, ATP10A, AGTR1, APOF, NFKBIA, TRPM2, PCSK9, ATP8B4, DPM1, MAPK9, PCYT2, ATP9A, PLA2R1, OSBP, PNPLA2, ATP9B, APOC4, GPAT4, KCNK5, APOM, SLC22A4, CLU

Column: srep19429-s4.xls-hdl-go-Unnamed_26
Caption: Supplementary dataset 3
Genes (23): PITPNC1, SLC27A1, SOAT2, APOC1, CACNA1C, ATP10D, JPH2, PON1, CHPT1, ACSM2A, RPH3A, ABCG1, LIPE, PLA2G10, ITGB3, CIDEA, DGAT2, PTCH1, ABCG5, PLSCR1, APOL1, NPC2, ABCA5

Column: srep19429-s4.xls-hdl-go-Unnamed_27
Caption: Supplementary dataset 3
Genes (24): CRP, EGF, PCSK9, P2RX7, GPLD1, CHAT, PON1, OSBPL5, KCNG1, OSBPL1A, APOE, STAR, B4GALNT1, ABCG1, APOH, CACNA1C, FABP4, SAA1, ABCG8, ATP8B2, ABCA5, PLA2G7, CHDH, APOM

Column: srep19429-s4.xls-hdl-go-Unnamed_28
Caption: Supplementary dataset 3
Genes (23): AGT, NR1H2, HSD17B12, PCYT1A, CACNA1S, SOAT2, MYLIP, PITPNB, APOF, PCSK9, ATP11A, ADRB2, PMP2, P2RY2, ABCG1, ATP10D, ABCA5, LDLR, PLA2G4A, ATP10B, NR1H3, ABHD5, CD36

Column: srep19429-s4.xls-hdl-go-Unnamed_29
Caption: Supplementary dataset 3
Genes (24): PRKAA2, VPS4B, PEX2, APOC2, NR1H3, PIGK, CHAT, ATP8B1, STOML1, PLA2G1B, PITPNA, PLSCR2, PNLIPRP2, SESTD1, LEP, LMF1, SAA2, TRPC3, GLTP, KCNK3, SMPD4, SOAT1, SREBF2, ENPP1

Column: srep19429-s4.xls-hdl-go-Unnamed_30
Caption: Supplementary dataset 3
Genes (21): PGS1, ATP8B3, ABCG1, PTCH1, ZDHHC1, NALCN, TRPV2, MLXIPL, AGTR1, APOC4, PEMT, OSBPL1A, AGT, NPC1L1, ABCG5, TRPC4, ATP9A, SLC24A3, APOB, PLA2G7, HSD17B4

Column: srep19429-s4.xls-hdl-go-Unnamed_31
Caption: Supplementary dataset 3
Genes (23): LRP6, ABCA4, ABCG1, KCNK13, APOD, GDF9, TRPV2, LYST, PLA2G7, ATP8B3, ADAP1, ATP11A, PLSCR3, COLQ, TRPM3, PF4, PITPNM3, FABP5, MSR1, PLCE1, ANGPTL3, LRP1, DGAT1

Column: srep19429-s4.xls-hdl-go-Unnamed_32
Caption: Supplementary dataset 3
Genes (19): PIGG, ELOVL1, FABP3, ATP8B1, TRPM3, KCNN4, ATP11B, DRD3, CATSPER4, SIRT1, ABCG8, APOF, SOAT2, HDLBP, APOM, AGT, NR1H3, ADH7, NFKB1

Column: srep19429-s4.xls-hdl-go-Unnamed_33
Caption: Supplementary dataset 3
Genes (21): CATSPER4, PON1, LAMTOR1, NPC2, PITPNM1, CFTR, PCTP, PPARA, GPIHBP1, CRP, CLU, TRPC7, PPARG, APOC2, LRP6, APOB, KCNJ15, PIGM, DRD4, LPCAT1, SIRT1

Column: srep19429-s4.xls-hdl-go-Unnamed_34
Caption: Supplementary dataset 3
Genes (19): APOM, ATP8A1, CEPT1, LSR, TRPC1, LDLR, PPP1CC, CALHM1, NPC1L1, ABCA4, HNF4A, NPC2, TRPC7, OXT, LIPG, PGAP3, CRP, ABCA2, KCNK10

Column: srep19429-s4.xls-hdl-go-Unnamed_35
Caption: Supplementary dataset 3
Genes (19): CCL5, RYR2, KCNQ5, SLCO2A1, MYLIP, HMOX1, APOL1, NMT2, ADAP2, NFKB1, ABCA5, NFKBIA, ATP11B, CALHM1, APOM, PPP1CB, PMP2, DRD3, OSBPL10

Column: srep19429-s4.xls-hdl-go-Unnamed_36
Caption: Supplementary dataset 3
Genes (19): GPIHBP1, LPCAT2, OSBPL3, ELOVL6, ATM, PCTP, NCOR1, SAA1, APOC2, ADRA2B, ABCG5, CAV1, KCNAB3, RYR2, PEX3, CACNG4, LDLR, TNFRSF11A, PEX2

Column: srep19429-s4.xls-hdl-go-Unnamed_37
Caption: Supplementary dataset 3
Genes (18): ADRA2C, NCOR1, LIPG, SAA1, PLAUR, DBH, SHH, CACNG4, ACSM1, INHBA, GLTPD2, ABCA5, CPS1, SOAT1, LPA, KCNK16, FITM2, ITGAV

Column: srep19429-s4.xls-hdl-go-Unnamed_38
Caption: Supplementary dataset 3
Genes (16): STX12, APOLD1, KCNK17, SOAT1, ITGAV, ASGR2, HNF1A, LPA, PKD2, PLA2G10, AGPAT5, ATP9B, SLC5A7, OSBPL10, APOF, TH

Column: srep19429-s4.xls-hdl-go-Unnamed_39
Caption: Supplementary dataset 3
Genes (16): SLC27A6, LDLRAP1, ABCG5, PKD2, APOF, TECR, APOL4, CFHR4, OSBPL3, KCNIP4, ADRB3, PLA2G5, TRPV3, TMEM97, APOC2, P2RX7

Column: srep19429-s4.xls-hdl-go-Unnamed_40
Caption: Supplementary dataset 3
Genes (17): CACNA1E, MOGAT3, INHBA, CDIPT, TRPV3, CHKB, APOC1, AKR1C1, KCNC4, LDLR, USF1, PON1, APOM, APOC2, PGAP1, APOC4, PLA2G7

Column: srep19429-s4.xls-hdl-go-Unnamed_41
Caption: Supplementary dataset 3
Genes (16): STX12, APOC4, GPR12, CERT1, GPAT4, ELOVL5, PLSCR4, CACNA1E, APOBR, PRKCD, CLU, GRM7, DISP3, KCNQ1, DGAT1, ZDHHC17

Column: srep19429-s4.xls-hdl-go-Unnamed_42
Caption: Supplementary dataset 3
Genes (15): SYK, ANGPTL3, APOBR, PPARA, SLC27A1, KCNC3, GRM7, CAV1, CRP, ATP10B, FASN, SLC27A6, CACNA1A, ABCG4, AGT

Column: srep19429-s4.xls-hdl-go-Unnamed_43
Caption: Supplementary dataset 3
Genes (15): EHD1, PCK1, DISP3, PCTP, BDKRB2, FABP3, CEL, APOC1, TRPC6, SOAT1, SELENOI, CLCN1, CACNA1A, NPC1L1, SOAT2

Column: srep19429-s4.xls-hdl-go-Unnamed_44
Caption: Supplementary dataset 3
Genes (13): APOL6, ALG12, ATP2C2, SIRT1, MCU, GPLD1, CHKA, PNLIP, APOC2, CAV3, CACNG4, HNRNPK, DRD5

Column: srep19429-s4.xls-hdl-go-Unnamed_45
Caption: Supplementary dataset 3
Genes (14): ITGAV, GLTP, ACHE, SLC8A3, LDLRAP1, APOC2, SLC27A2, CYTH3, NPC1L1, ACSL6, ADRB1, PIGQ, ATP10B, IRS2

Column: srep19429-s4.xls-hdl-go-Unnamed_46
Caption: Supplementary dataset 3
Genes (13): AKR1C1, CACNG6, ABCG1, CUBN, NR1H2, NPC2, TRPC6, DGAT2, FBXW7, KCNQ2, LPIN2, PITPNA, PCYT1A

Column: srep19429-s4.xls-hdl-go-Unnamed_47
Caption: Supplementary dataset 3
Genes (13): ARV1, PRKAA2, PKD2, BDKRB2, MCU, IL1B, APOM, PPT1, SLC27A4, PAFAH1B1, CACNB3, CYP2E1, LRP5

Column: srep19429-s4.xls-hdl-go-Unnamed_48
Caption: Supplementary dataset 3
Genes (12): G6PC1, PLA2G1B, NCOR1, ATG10, CATSPER2, CHKA, CPT1A, SREBF2, CYTH3, CLIC4, ATP9A, STARD4

Column: srep19429-s4.xls-hdl-go-Unnamed_49
Caption: Supplementary dataset 3
Genes (11): GLTP, CACNA1I, CACNG6, KCNJ4, PLSCR1, P2RX4, NR1H3, LPIN1, RBP4, BMP1, ACSM1

Column: srep19429-s4.xls-hdl-go-Unnamed_50
Caption: Supplementary dataset 3
Genes (12): ABCG1, LAMTOR1, ACE, ATP8B2, APOM, PTCH1, GPM6A, ATP2B4, ETNK1, PLA2G10, KCND3, ELOVL7

Column: srep19429-s4.xls-hdl-go-Unnamed_51
Caption: Supplementary dataset 3
Genes (12): ACSM3, MGLL, TMEM97, PIGL, KCNQ3, FABP5, PITPNB, ABCG8, LRP1, CACNG8, CACNB3, PRKAA2

Column: srep19429-s4.xls-hdl-go-Unnamed_52
Caption: Supplementary dataset 3
Genes (11): CACNG5, CATSPER2, CD36, GIP, STARD4, NR1H3, CYP7A1, PLSCR2, CLIC5, APOBEC1, LIPF

Column: srep19429-s4.xls-hdl-go-Unnamed_53
Caption: Supplementary dataset 3
Genes (11): ATP8B3, CACNA1I, LAMTOR1, RBP4, ABCA2, APOH, ZDHHC21, ANGPTL4, RYR1, PPARG, SNAP25

Column: srep19429-s4.xls-hdl-go-Unnamed_54
Caption: Supplementary dataset 3
Genes (11): CACNA1D, P4HB, CYP4F2, ACSL1, ABCG4, EHD1, GPM6A, SCN7A, LDLR, OSBPL9, ACE

Column: srep19429-s4.xls-hdl-go-Unnamed_55
Caption: Supplementary dataset 3
Genes (11): GRIN2A, TOMM40, DISP3, MTTP, APOLD1, ABCA2, CACNG8, STAR, ATG7, ABCG8, PNPLA3

Column: srep19429-s4.xls-hdl-go-Unnamed_56
Caption: Supplementary dataset 3
Genes (11): FGF2, ATP8A1, FABP4, CACNA1E, SLC27A1, CACNG5, APOL6, CAV1, GCKR, AKT1, CD36

Column: srep19429-s4.xls-hdl-go-Unnamed_57
Caption: Supplementary dataset 3
Genes (11): PPARG, MALL, CAV3, TRPM8, DPM2, MTTP, AKT2, CAV1, OSBPL11, GRM7, RYR1

Column: srep19429-s4.xls-hdl-go-Unnamed_58
Caption: Supplementary dataset 3
Genes (11): APOC2, PLSCR3, LDLR, SOAT1, CACNA1D, KCNA1, ACACA, PLA2G4A, OSBPL9, TRPM6, NFKB1

Column: srep19429-s4.xls-hdl-go-Unnamed_59
Caption: Supplementary dataset 3
Genes (11): TRPV1, PPP1CA, NPC2, TNF, ACSL5, CAV3, GRIN2A, GULP1, PIGC, CACNA1A, APOD

Column: srep19429-s4.xls-hdl-go-Unnamed_60
Caption: Supplementary dataset 3
Genes (9): SCN5A, SLCO2A1, ACACA, ATP2B1, APOC2, CACNA2D4, HEXB, GPAA1, SLC27A5

Column: srep19429-s4.xls-hdl-go-Unnamed_61
Caption: Supplementary dataset 3
Genes (10): LDLRAP1, MSR1, SHH, ANG, PIGV, APOLD1, CACNG2, FGF2, SCN1B, APOF

Column: srep19429-s4.xls-hdl-go-Unnamed_62
Caption: Supplementary dataset 3
Genes (9): APOC4, DGAT1, CACNA1G, IRS2, NRIP1, TRPM8, PIGZ, GOT2, KCNH1

Column: srep19429-s4.xls-hdl-go-Unnamed_63
Caption: Supplementary dataset 3
Genes (9): KCNK1, AKR1C1, ATP2A2, MPPE1, FABP1, CATSPER3, ATP8A1, ABCG5, CDS2

Column: srep19429-s4.xls-hdl-go-Unnamed_64
Caption: Supplementary dataset 3
Genes (9): KCNH8, ORAI1, DGAT1, ATP11B, ZDHHC3, MOGAT1, OSBPL11, APOL4, TRPM6

Column: srep19429-s4.xls-hdl-go-Unnamed_65
Caption: Supplementary dataset 3
Genes (9): ATP2A3, PCTP, CERT1, PRKACB, CLIC1, PLA2G4A, SLC24A2, PIGP, LRP5

Column: srep19429-s4.xls-hdl-go-Unnamed_66
Caption: Supplementary dataset 3
Genes (9): TRPV1, TRPM7, OSBPL5, SFTPA1, GULP1, PLA2G7, G6PC1, ELOVL2, SCN3B

Column: srep19429-s4.xls-hdl-go-Unnamed_67
Caption: Supplementary dataset 3
Genes (9): OSBP2, PIGO, SLCO2A1, CPTP, CACNA2D4, TMEM37, ELOVL4, GPAM, KCNC2

Column: srep19429-s4.xls-hdl-go-Unnamed_68
Caption: Supplementary dataset 3
Genes (8): USF2, AGPAT3, WNT4, MSR1, RASA3, CACNG2, SCN10A, OSBPL8

Column: srep19429-s4.xls-hdl-go-Unnamed_69
Caption: Supplementary dataset 3
Genes (8): KCNAB2, GOT2, SOAT2, CD4, CATSPER1, CACNA1G, G6PC1, NR1H3

Column: srep19429-s4.xls-hdl-go-Unnamed_70
Caption: Supplementary dataset 3
Genes (8): ACVR1C, KCNJ11, CATSPER3, LHCGR, LAMTOR1, CHRNA9, AMN, GPAM

Column: srep19429-s4.xls-hdl-go-Unnamed_71
Caption: Supplementary dataset 3
Genes (8): CLIP3, ABCG5, SLC25A1, CACNA2D2, ORAI1, VPS4B, SCN4B, ACSM3

Column: srep19429-s4.xls-hdl-go-Unnamed_72
Caption: Supplementary dataset 3
Genes (8): ALB, MS4A2, SCP2, APOL4, SLC24A2, GPD1, KCNH5, CYP7A1

Column: srep19429-s4.xls-hdl-go-Unnamed_73
Caption: Supplementary dataset 3
Genes (8): TRPM4, ABCA2, GPAT4, CACNG6, PIGX, CERT1, PPARA, ATP2C1

Column: srep19429-s4.xls-hdl-go-Unnamed_74
Caption: Supplementary dataset 3
Genes (8): KCNAB1, NPC1L1, EHD1, GPD1L, ATP2B2, STAT5B, PIGW, GRIN3B

Column: srep19429-s4.xls-hdl-go-Unnamed_75
Caption: Supplementary dataset 3
Genes (8): PSEN1, ANGPTL3, TRPM7, ATP9B, CWH43, KCNK12, ACSL3, MTTP

Column: srep19429-s4.xls-hdl-go-Unnamed_76
Caption: Supplementary dataset 3
Genes (8): FABP4, TMEM37, LRP1, OSBPL5, LRP6, PNPLA2, TRPC4, CACNB3

Column: srep19429-s4.xls-hdl-go-Unnamed_77
Caption: Supplementary dataset 3
Genes (8): PRKAA1, KCNC1, LRP10, LIPE, OSBP2, RASA3, CACNA1B, PIGN

Column: srep19429-s4.xls-hdl-go-Unnamed_78
Caption: Supplementary dataset 3
Genes (8): LCLAT1, INS, OSBPL8, KCNG4, TPCN2, APOL1, CATSPER1, ANXA1

Column: srep19429-s4.xls-hdl-go-Unnamed_79
Caption: Supplementary dataset 3
Genes (8): CHRNA9, CFHR4, CEL, MALL, PIGY, FKBP1A, CATSPER2, SOAT2

Column: srep19429-s4.xls-hdl-go-Unnamed_80
Caption: Supplementary dataset 3
Genes (8): REST, APOC2, KCND2, APOM, MTTP, PIGF, CACNA2D2, LHCGR

Column: srep19429-s4.xls-hdl-go-Unnamed_81
Caption: Supplementary dataset 3
Genes (8): APOC4, PGAP2, VPS4B, CACNA1I, SORL1, MS4A2, TPCN1, FABP4

Column: srep19429-s4.xls-hdl-go-Unnamed_82
Caption: Supplementary dataset 3
Genes (8): TRPM4, SLC27A5, TRPC1, SCP2, MTTP, KCNS1, NPC2, DRD2

Column: srep19429-s4.xls-hdl-go-Unnamed_83
Caption: Supplementary dataset 3
Genes (8): ACSL5, ACSM2A, PIGU, SPNS3, SLC8A1, CUL5, PPARA, KCNK18

Column: srep19429-s4.xls-hdl-go-Unnamed_84
Caption: Supplementary dataset 3
Genes (7): NPC1L1, APOL5, CHRNA10, CACNG8, GRIN3B, CPT1A, CAT

Column: srep19429-s4.xls-hdl-go-Unnamed_85
Caption: Supplementary dataset 3
Genes (7): GAS6, ATP9B, LPA, HVCN1, ELOVL3, LBP, PSEN1

Column: srep19429-s4.xls-hdl-go-Unnamed_86
Caption: Supplementary dataset 3
Genes (7): CDIPT, LRP6, HTR2B, MAP6D1, CACNG5, TRPC4, CFTR

Column: srep19429-s4.xls-hdl-go-Unnamed_87
Caption: Supplementary dataset 3
Genes (7): ACLY, CACNA1B, PLA2G10, LRP10, SDC1, CACNG7, RYR1

Column: srep19429-s4.xls-hdl-go-Unnamed_88
Caption: Supplementary dataset 3
Genes (7): ANXA1, CACFD1, INSIG2, TPCN2, CACNA1D, PIGT, P2RX7

Column: srep19429-s4.xls-hdl-go-Unnamed_89
Caption: Supplementary dataset 3
Genes (7): TRPA1, GRIN2A, APOL6, FKBP1A, GPX1, GM2A, ALG9

Column: srep19429-s4.xls-hdl-go-Unnamed_90
Caption: Supplementary dataset 3
Genes (7): FKBP1B, SLC3A2, GRIK1, APOC2, AGPAT2, CFHR4, APOH

Column: srep19429-s4.xls-hdl-go-Unnamed_91
Caption: Supplementary dataset 3
Genes (7): APOM, REST, STARD6, KCNK2, APOL2, CACNB1, ABHD5

Column: srep19429-s4.xls-hdl-go-Unnamed_92
Caption: Supplementary dataset 3
Genes (7): KCNA5, GPAT2, OLR1, TPCN1, SLC27A2, SORL1, P2RX1

Column: srep19429-s4.xls-hdl-go-Unnamed_93
Caption: Supplementary dataset 3
Genes (6): KCNF1, DRD2, TRPV4, DPM3, ACSL1, TRPC1

Column: srep19429-s4.xls-hdl-go-Unnamed_94
Caption: Supplementary dataset 3
Genes (5): SLC8A2, PIGB, KCNB2, SPNS3, LDLR

Column: srep19429-s4.xls-hdl-go-Unnamed_95
Caption: Supplementary dataset 3
Genes (6): KCNH6, CPT1A, CUL5, CACNA1H, STARD5, PIGS

Column: srep19429-s4.xls-hdl-go-Unnamed_96
Caption: Supplementary dataset 3
Genes (5): FGF2, CHRNA10, PPARD, LBP, MBOAT4

Column: srep19429-s4.xls-ldl-go-Unnamed_7
Caption: Supplementary dataset 3
Genes (31): ITGBL1, KCNQ5, APOB, ABCG8, CHRNA7, GAA, GRM7, MYRIP, KCNIP1, ASIC2, KCNN3, LRP5, NECTIN2, MT1A, PSRC1, GRM1, RELN, CLRN1, GRM8, ERC2, FRMPD2, ADCY1, COL23A1, ATP2A3, CELSR2, SHANK3, ABL2, PLEKHG5, CHRNA3, NCAN, TRPM6

Column: srep19429-s4.xls-ldl-go-Unnamed_8
Caption: Supplementary dataset 3
Genes (43): OSBPL6, GAA, TRPM6, ADCY1, GAS7, CHRNA3, NEDD9, NECTIN2, SHANK3, CDH4, SNX9, SLC9A3, DLC1, TRDN, MT1B, COL27A1, ABCG8, SOS1, MAP2K3, ITGBL1, LRRC4C, ITGAD, LRP5, NRXN1, KCNQ5, ASIC2, KCNIP1, ERC2, CAV3, KCNMA1, PTPRT, RELN, PLCE1, PCSK9, RRS1, GRM8, CATSPER1, ORAI1, PRKCB, GRM1, FN1, NRG3, CHRNA5

Column: srep19429-s4.xls-ldl-go-Unnamed_9
Caption: Supplementary dataset 3
Genes (44): PTPRT, NRG1, TERF1, ABCG1, CCNB1, F13A1, ATXN1, CHRNA3, CAMK2B, ASIC2, MESD, PLEKHG3, UNC119B, ITGA2, KCNH5, EEA1, ADCY5, FRMPD2, CHRNA7, TNXB, ORAI1, LRRC4C, SHANK3, ANGPTL3, RELN, CACNB4, DSCAM, CADM2, PCNT, KCNQ5, CHRNB4, PCSK9, TRPM6, GRM1, KCNMA1, DOCK7, CHRNA5, SPTB, STYK1, ITPR2, THBS4, GRIN2B, NRXN1, OSBPL10

Column: srep19429-s4.xls-ldl-go-Unnamed_10
Caption: Supplementary dataset 3
Genes (47): SPTA1, FMN2, DOCK6, PTGS2, SNX10, PRLR, MT1M, CAMK2B, SERPINA1, KCNMA1, GRM8, GRM7, CHRNA3, REST, KCNMB1, ITGB6, SYT1, APOA2, CLIC4, DCLK1, ARHGEF15, RELN, JPH2, ITGAD, DLG2, SOS1, CHRNB4, CTNNA3, CACNA1A, ITPR2, COL24A1, DSCAM, CDC23, MESD, CDH12, CDH4, ABCG8, NRXN1, SHANK3, GRM1, ZDHHC17, EIF2AK2, FREM2, LPAR1, SLAIN2, CHRNA5, NTRK2

Column: srep19429-s4.xls-ldl-go-Unnamed_11
Caption: Supplementary dataset 3
Genes (58): TNIK, MT1G, ANKH, NEDD4, PLA2G4A, CDH13, CHRNB3, JPH2, ANGPTL3, CHRNB4, LRP8, APP, NLGN1, ITGAX, PTGS2, EGF, RELN, GABBR1, KCNQ5, VDAC1, P2RX5, KCNJ1, COL26A1, CACNA1A, GRIN2B, NRXN1, CETP, GRID2, KCNMB1, RYR3, ARHGEF33, ERC1, ITGA2, TRPV4, CDH4, CRIM1, PRKCE, LANCL1, TNXB, CHRM1, ATXN1, CCT8L2, DLG2, SHANK2, CUBN, PINX1, CDC23, MYH4, ARL2, ADCY5, ADD2, PLEKHG3, SYT1, CADM2, KNCN, CHRNA3, SHANK3, CACNA1D

Column: srep19429-s4.xls-ldl-go-Unnamed_12
Caption: Supplementary dataset 3
Genes (58): KCNQ5, DLG2, BLK, CHRNA4, CTNNA2, CNR1, JUP, CHRNB4, DLGAP5, CDH4, NTRK2, ZW10, ABCG1, ADCYAP1R1, NEBL, CHRNA6, F5, SHANK2, TNR, CHRNB3, SLC4A5, CLIP1, ANO2, ANGPT1, CAMK2B, KCNH5, NLGN1, ARL2, DKK1, ITGAE, GRIN2B, RYR3, SHANK3, GRIN2D, ITGB6, TGFBR3, PSD3, ABCG5, APOA2, KCNAB2, C1QL1, REST, CACNA2D3, LRP1, KIAA0319, ABCA12, ABAT, SYNE2, MCF2L, NETO1, ANGPTL3, CLSTN2, KCNMA1, THSD4, ECT2L, DCLK1, TESK2, DOCK4

Column: srep19429-s4.xls-ldl-go-Unnamed_13
Caption: Supplementary dataset 3
Genes (65): ACACB, MAGI2, NRXN1, GRIN2D, SHANK2, PCDH15, C1QB, MAP1B, PDGFC, LRPAP1, ITGB1, CDH12, PLG, CAMK1, DOCK1, ABCA12, RYR3, ABCA1, ATXN1, LPAR1, REST, CHRM5, DOCK6, EPHB2, TBCD, SRGAP1, P2RX5, NEDD4, GRIA4, PTPRD, TRPV3, PSD3, KCNK1, KCNH5, NDE1, CHRND, GRIK1, GRM7, ATP2C1, GRID2, ARHGEF10, KATNB1, VDAC1, SEH1L, CHRNA4, NRCAM, GRIN2B, CLIC4, CACNB4, GRM1, ARHGEF15, DAB1, TESK2, COL24A1, CD36, PKNOX2, MT1E, CHRNA10, FGF2, DOCK4, LANCL1, KCNN2, PLEKHA5, ACSM3, NRG1

Column: srep19429-s4.xls-ldl-go-Unnamed_14
Caption: Supplementary dataset 3
Genes (69): ART1, BIRC5, KCNT2, GRM4, LRP1, CNR1, CAV1, KCNMB1, CLIP1, CHRND, GRIK1, MSR1, CACNA1A, NETO1, CAPRIN1, CHRNB3, ARHGEF15, SHANK3, CD247, NTRK2, NPC1, STAR, CATSPER1, CAMK2B, PTPRD, SCARB1, ITGAM, HTR1B, ADCYAP1R1, PRKD1, GRIN2B, CHL1, CHRM3, CCKBR, MAGI2, DOCK4, GRID2, ORAI1, MYH13, TIAM1, RIMS2, CDH13, CENPE, APP, YARS2, CDH12, ADCY7, ACACB, CHRNA4, KCNK3, MYL4, LDLR, CACNA1E, ADCY5, EPHA5, LHCGR, VWF, REST, ANGPT4, GRIN2A, CDH5, HOMER3, KCNIP4, ROBO2, TCIRG1, LOXL2, DNAJA1, ATXN1, PSD3

Column: srep19429-s4.xls-ldl-go-Unnamed_15
Caption: Supplementary dataset 3
Genes (70): FSCN3, CHRNA9, EPHA2, CACNA1A, ADRB2, APP, MMP13, ARHGEF15, DKK1, CLSTN2, JSRP1, NLGN1, SDC2, TRPV3, ITPR2, FTCD, PLEKHA2, NPAS3, SOAT2, TNIK, KCNAB1, RB1, NETO1, JUP, CHRNA4, LHCGR, MAP1B, GLDN, AJAP1, LAMA2, GRIN2B, BRCA2, PPARG, CAPRIN2, IGF2BP1, CACNB2, CDH11, ANO6, SLC6A3, ITGA4, STAR, PRKCE, CDKN1B, GRM5, GRM7, PTPRN, SLC18A3, PLEKHG4B, ABCG4, KLHL1, NRXN1, LPAR1, KCNMA1, ADD2, LEFTY2, CHRM2, PPP3CA, IL6ST, TYROBP, LPAR2, CDH13, KCNJ1, CHRND, OXTR, ABCG1, JAML, KCNU1, SYT1, MUSK, GRIN2D

Column: srep19429-s4.xls-ldl-go-Unnamed_16
Caption: Supplementary dataset 3
Genes (73): APP, EPHA6, CHRNG, DSCAM, ARPC4, ARHGEF10, CPE, GRIN2A, TGFB1, EPHB1, LRPAP1, LAMA2, SCN5A, WDFY1, ADCY9, CAMK2D, GRID1, CHRNA9, ROBO2, CDH18, SLIT1, ITGAL, ANO3, GRIN2B, APOA5, CATSPER1, ACSM1, MUSK, PILRB, FCER1G, GRIK1, TBCD, MTTP, CHAMP1, COL26A1, GRID2, DLG2, CDH23, ARHGEF33, ANO1, COL9A1, APC, ABCG4, NLGN1, HOMER3, NALCN, AHR, ADORA2A, PALM, DGAT1, PINX1, KCNAB2, CYTH1, RASGRF2, CNTN2, JPH2, EXPH5, HTR2A, CAV1, ACHE, KCNK1, DCC, IL13, SLC6A11, EEA1, PKHD1, NTRK2, LDLR, RARS1, UNC13C, APOE, ITGAV, CTNNA2

Column: srep19429-s4.xls-ldl-go-Unnamed_17
Caption: Supplementary dataset 3
Genes (68): SLC27A4, ZDHHC13, CACNA1A, DSCAM, GRIA4, ZFYVE9, DNAJA1, KIF18A, DISC1, CLU, KCNAB2, CSPG4, CHRNG, ITGAX, APOBEC1, CLN8, APP, PRKN, KCNMB2, CACNB4, CHL1, SLIT1, FKBP1A, GRIK1, TRPM3, ARHGEF33, MT1X, KCNJ1, MUSK, CHRNB1, ZW10, MAPT, CDH5, PTEN, APOE, SHANK2, P2RX7, RIMS2, STMN2, GRM7, MCF2L, FOLR1, ECT2L, CACNA2D1, KCNK10, COL19A1, CHRND, MYH8, CTNNA2, DMPK, EPHB2, CDH9, LASP1, ROBO1, GRIN2B, ITGAD, APOA4, ADCY2, CHRM3, DRD1, HSP90B1, APOA2, TNR, NETO1, ITGAV, ABCG1, RYR3, TNF

Column: srep19429-s4.xls-ldl-go-Unnamed_18
Caption: Supplementary dataset 3
Genes (69): GABBR1, ECT2L, MMP13, CACNA1S, ITGB3, CHRNB1, SYT1, SOAT2, CHRNB3, PRKCE, LDLR, CTNNA2, CNTN2, CACNB4, GRM7, GLRA3, CHRNA1, NCOA2, SEH1L, CHRM3, SNX17, P2RX7, CD40, ROBO1, DOCK1, MARVELD2, KIAA0319, GRIN2A, HEXA, SS18L1, KCNJ1, CLN8, KCND3, DAB2, AGTPBP1, CDKN1B, SELE, SNAP91, CATSPER1, GRIA4, C1QL1, CETP, KCNAB1, BMP5, TSPO, RCSD1, DMPK, KLF7, BAD, CDH8, LRRC4B, PLEKHG7, CHRNE, APOC2, SPDL1, COL11A2, SLIT2, ROR2, TLN2, PTPRM, KCNMB3, NLGN2, EPHB2, SERPING1, ITGAE, ARHGEF10, PSD3, APOA4, PTEN

Column: srep19429-s4.xls-ldl-go-Unnamed_19
Caption: Supplementary dataset 3
Genes (68): FGF2, SCIN, CHRNE, CACNA1A, LAMB3, COL9A3, ANKS1B, CUBN, MLH1, GRIN2B, LRRC4B, GRIK2, MT2A, TRIO, CATSPER1, UNC119, APOA5, SLC27A4, SMAD7, ADAMTS13, KCNK1, NEDD4, GABRG3, GRIN2A, LPAR1, SLIT2, ITGAL, CDK5RAP2, APC, PTGS2, ARHGEF10, MPZL2, TRPM1, KCNT1, AARS1, ITGB2, RASA1, LHCGR, TRPM3, CD40, PCDH15, APOE, JPH1, CHRNB2, VLDLR, KCTD16, C1QB, MYO5C, APOA2, CDCA5, ATP9A, ERC1, STARD3, FAS, EPHB2, CHRNA2, AIFM3, CHRNA6, FLT4, CNTN2, PRKN, EGF, TLN2, ABCG5, CHRNA4, PKD2, EPHA5, SLC18A3

Column: srep19429-s4.xls-ldl-go-Unnamed_20
Caption: Supplementary dataset 3
Genes (70): RAB3IL1, NEDD4, PXN, GRM7, MUSK, CNTN4, GRIK2, GRIN2D, PICALM, PTGS2, NRG1, CACNB4, SNAP91, HPN, PCDH7, STXBP5, COL22A1, CACNG3, RSU1, CENPE, CHRNA6, CLIC5, KALRN, TRPM2, HSP90B1, CHRNA2, KCND3, PIK3R1, EGFR, WNT7A, FOXB1, RASGRF2, SCARB1, LRRC4B, CTNND1, RYR2, CDH23, IGSF9, ACHE, DAAM2, GRM6, PTK7, GLRB, LAMB3, PLEKHG1, CACNA1D, KCNK10, KCNK1, MAPT, CNTN2, GRID2, NRXN2, TH, APP, CLSTN2, TIAM1, MAP1S, ATP10B, ITGA2, SSH1, CCKBR, LPAR1, ZDHHC17, SOAT2, ITGA8, ASPA, STARD3, ALDOA, CNGB3, LDLRAP1

Column: srep19429-s4.xls-ldl-go-Unnamed_21
Caption: Supplementary dataset 3
Genes (65): CYTH3, TRPM3, SERPINE2, MAP2, DCHS2, CHRM4, TRPM1, HCRT, JPH3, HTR3B, LPAR1, GRIN2A, PRKCA, PTPRD, ITGA1, GRIN2D, CHRM1, GRIN2B, APOA2, ATP9A, LRP8, GLDN, GABRG3, GRM3, SSH1, PVR, KCNK1, CHRNA1, KALRN, SLC1A3, CACNA1A, WNT7A, SDC2, RB1, SNX17, PLEKHG4B, GRIN3A, KCNAB1, CNTN2, CACNA1E, ITGB3, SBF2, CAV3, ACTN2, TIAM1, RPH3A, KCNK12, ALK, CIB2, KCNMB4, HMOX1, GNG7, MUSK, MYO10, GRM4, PLEKHG1, USH2A, THY1, HOMER3, SCARA3, CACNA1I, CETP, CNR1, NLGN1, RSU1

Column: srep19429-s4.xls-ldl-go-Unnamed_22
Caption: Supplementary dataset 3
Genes (62): ITGB6, PPP3CA, THY1, EGFR, NLGN1, ANXA9, HTR1A, DISC1, NETO1, SLC6A13, CDH10, GRM5, SHC1, RAPGEF5, PLEKHG4B, SCN5A, TNR, KCNQ1, TRPM2, GRIK2, COL9A1, ATP10B, GRIK3, C1QTNF7, DLG4, GRID1, KCNK1, CHRNB2, ARHGEF3, ERBB4, SLC18A1, P2RX4, EPHB1, PTPRD, ITGB7, GPM6A, CNR1, PRKN, CTNNA2, SELL, ROCK1, GRIK4, CETP, ABCA1, APOE, SERPINF2, ROBO2, ITPR1, CACNB4, PICALM, DOCK1, KCNK18, TMEM109, NAV2, WDPCP, CHAMP1, SPATA17, CDH23, ITGB1, CACNG2, PXN, CAMK1

Column: srep19429-s4.xls-ldl-go-Unnamed_23
Caption: Supplementary dataset 3
Genes (61): SLC11A2, NCOA2, CHRNA10, ARHGEF37, PRKN, KALRN, GRIK3, LDLRAP1, PXN, ROBO2, PAX2, C5AR1, TRPM1, CDH7, COL18A1, CDHR2, ITGAM, RYR1, CHRNA1, DOCK9, ITGA5, CACNA1E, PKD2L1, PRKG1, SLC19A2, ANKS1B, GRID2, CHRNB1, ABAT, KCNK6, CACNA1A, ADORA1, MYO1D, CLN8, PTGS2, RASGRF2, GABBR1, CYP19A1, DRD2, NLGN1, CAMK1, CENPF, EPB41, ATP10A, VEGFA, CACNA2D3, CACNA1D, SORBS1, USH1C, SLC3A2, MIB1, NPC1, EPHB2, CORO2A, CACNG5, COL19A1, EPHB1, UNC13A, KCND3, APOA2, CACNB4

Column: srep19429-s4.xls-ldl-go-Unnamed_24
Caption: Supplementary dataset 3
Genes (63): ATP8B1, DEFA1B, KCND3, COL4A2, KCNH8, TRPM2, CHRNB2, CACNA1C, USH2A, CLN8, CTNND1, LST1, RIN2, CNIH3, ITGB1, CACNA2D3, TMEM38B, SCN5A, MINK1, MS4A2, DMPK, MYH9, MCF2L, GRIN2B, EPHB2, CAMK1, GRIK1, HEXA, AFDN, NRAS, GPM6A, CACNA1A, APP, CNTN2, PLEKHA3, DDAH1, PCDH10, GRIA4, ITGA4, IGF2R, SPICE1, CETP, NGF, ANKS1B, GRM5, SMAD7, ABR, APOA1, LIPC, ACTN2, CHRNB3, ALS2, CDHR2, DLG4, KCNN1, DENND1A, TGFB1, SIPA1L1, MUSK, OXTR, MYO5B, GRIA1, IDE
